Paper: PMC8383258
Gene lists read by software from the paper's tables and supplementary files (Rummagene). Names were converted to human gene symbols, whatever the organism studied; row order is not kept.

Column: 42943_2021_Article_35.nxml--Factors
Caption: polarity is developed to reflect each factor’s influence on the other factor (see Table **2**)  Reachability matrix with polarity for the productivity of airlines industryF1F2F3F4F5F6F7F8F9F10F11F12F13F14F15F16F17
Genes (10): F3, F2, F8, F11, F9, F7, F5, F12, F10, ATP5PF
